Paper: PMC3936488
Source: Rummagene, which extracts columns of genes from supplementary tables. Genes are given as human symbols even where the study used another organism, and not in the table's order.

Column: emmm0006-0099-sd2.pdf-1-Gene_name
Genes (29): SNAI1 HES1 PTCRA GATA3 CDC25A ERBB2 HEYL RPL3 NOTCH3 HEY2 CDKN1A IFRD2 MYC BUB1B PLAU CCND1 NOTCH4 SNAI2 ING3 BUB3 RBL1 PHB1 CD3D BIRC5 SKP2 NOTCH1 HEY1 USP5 NFKB2
